Paper: PMC13685752
Source: Rummagene, which extracts columns of genes from supplementary tables. Genes are given as human symbols even where the study used another organism, and not in the table's order.

Column: ijbsv22p8492s1.pdf-23-Unnamed_0
Genes (36): ALDH1A3 DTX3L ABHD17C CYP2E1 B2M PHF11 TRIM48 ADAR SUMO3 C11orf98 REC8 GABARAPL1 NANOS1 SPACA6 TAC1 TSPAN13 G3BP2 ISG20 ADAMTS1 MYD88 IFIT5 IFI35 UBE2I NLRC5 STC1 SPP1 TRIML2 CDC42EP5 HGF PI15 B3GNT7 SPOCD1 IL1RAP DCT IFI16 APOL6

Column: ijbsv22p8492s1.pdf-24-IFITM3
Genes (40): TAP1 USP18 PARP10 TRIM34 BATF2 HERC6 TRANK1 SP110 PNPT1 UBE2L6 THEMIS2 UPF1 IFIH1 UBA7 EIF2AK2 SAMHD1 LAP3 TRIM22 SAMD9 NMI PARP12 HERC5 TRIM21 PARP14 PARP9 RTP4 TRIM25 STAT1 STAT2 TRIM14 GMPR GBP1 DDX60L PCSK1 SAMD9L IRF9 WARS1 HLA-F DHX58 PLSCR1

Column: ijbsv22p8492s1.pdf-25-IFIT2
Genes (19): IFIT1 IFI27 IRF7 ISG15 CMPK2 BST2 IFIT3 IFITM1 RIGI HELZ2 IFI44 RSAD2 MX1 DDX60 OAS2 OAS1 XAF1 IFI6 OAS3

Column: ijbsv22p8492s1.pdf-26-Unnamed_0
Genes (35): AIM2 STRA6 RGS4 ATPAF1 CITED1 BAG1 PDRG1 GADD45A TGM2 PKIG CITED2 CYP1A1 ADAM12 RGS2 SHISA5 NGFR RALB NANOS1 CD68 A2M RGS16 POGLUT3 ARHGDIG MRPL10 CHAC1 LRRC17 JUN PLEKHA4 SAT1 SOCS2 TP53I3 TRIM62 RRM2 RGS3 PINX1

Column: ijbsv22p8492s1.pdf-27-MASTL
Genes (36): SP100 PNPT1 TM4SF1 CASP1 HERC6 LAP3 THEMIS2 TNFRSF21 MRGPRX3 HLA-F NCSTN GBP1 PIK3CB NLRC5 ABHD17C PMEL BATF2 STAT2 NPPC ERP44 ORC6 REC8 WARS1 CEMIP2 TLR3 TMBIM6 ST3GAL6 GRAMD1B CXCL1 UBE2L6 TREX1 SP110 SERINC5 GMPR IFI35 THSD4

Column: ijbsv22p8492s1.pdf-28-TRIM25
Genes (41): IFIH1 IRF7 HERC5 TRIM14 PARP14 PARP10 SAMHD1 PCSK1 TRIM21 TRIM22 XAF1 SAMD9L TRIM34 BST2 OAS1 OAS3 USP18 RIGI CMPK2 RSAD2 IFIT2 IFI44 TRANK1 PARP9 DDX60 DHX58 IFIT3 DDX60L UPF1 HELZ2 STAT1 RTP4 PLSCR1 MX1 SAMD9 IFITM1 IFIT1 EIF2AK2 IRF9 CEMIP PARP12

Column: ijbsv22p8492s1.pdf-30-Unnamed_0
Genes (32): BAG1 CITED1 RGS3 ADAM12 TNFAIP3 TRIML2 ADAMTS1 RHOB CITED2 MEF2C RGS16 MGP PINX1 LRRC17 ISY1-RAB43 RRM2B OPN3 THEM4 ZFAND2A SUMO3 RGS2 TRIM48 CHAC1 B3GNT7 SSUH2 TGM2 SOCS2 NANOS1 PTGES TENT5C B2M A2M

Column: ijbsv22p8492s1.pdf-31-CCN3
Genes (37): ABHD17C TRIM25 DTX3L STAT2 SECTM1 NLRC5 WARS1 GBP1 LAP3 REC8 IFITM3 SLC30A1 TAP1 UBE2I DCT CXCL1 TRIM34 UGCG ERP44 BPNT2 TM4SF1 AIM2 GIMAP2 IGFBP3 BATF2 IL1RAP SP110 ADAR IFI35 PRDM7 PNPT1 ISG20 TAC1 PMEL UBE2L6 HLA-F NMI

Column: ijbsv22p8492s1.pdf-32-THEMIS2
Genes (42): CEMIP HELZ2 PARP14 BST2 IFIT2 GMPR UBA7 EIF2AK2 HERC5 DHX58 SAMD9 IFI44 RTP4 PARP9 TRIM22 HERC6 IFIH1 IRF9 SAMD9L CMPK2 IFIT3 RSAD2 TRIM21 PLSCR1 DDX60L PARP10 PARP12 PCSK1 SAMHD1 UPF1 TREX1 USP18 RIGI IRF7 TRIM14 IFIT1 OAS3 DDX60 TRANK1 MX1 OAS1 STAT1

Column: ijbsv22p8492s1.pdf-33-IFITM1
Genes (5): IFI27 ISG15 XAF1 OAS2 IFI6
